Paper: PMC10912599
Gene lists read by software from the paper's tables and supplementary files (Rummagene). Names were converted to human gene symbols, whatever the organism studied; row order is not kept.

Column: 41698_2024_555_MOESM2_ESM.pdf-1-Name
Genes (7): CCND1, CTNNB1, GAPDH, LEF1, LRP5, MYC, TCF4

Column: 41698_2024_555_MOESM2_ESM.pdf-10-Gene
Genes (21): BACH1, BTBD9, CALML4, CDC42EP2, CLN6, CMTR1, CRTC2, CTSC, EXT1, GRIK1, LRP5, MED30, NAIP, POLA2, PSMD5, RAB38, RCOR2, RRM2, UBE3C, VAV2, YIF1A
